Paper: PMC3228946
Gene lists read by software from the paper's tables and supplementary files (Rummagene). Names were converted to human gene symbols, whatever the organism studied; row order is not kept.

Column: 395_2011_Article_224.nxml--Soluble_factors_ng_ml
Caption: repair and neo-angiogenesis were determined by membrane arrays and ELISA. As shown in Table **1**  Analysis of soluble factors secreted by non-irradiated cells and irradiated apoptotic PBMC (APOSEC)1 × 106IL-8GRO-alphaENA-78MCP-1RANTESHMGB1MMP9sICAM-1VEGF165MIFPAI-1IL-16IL-1raIL-10IGF-IHGFFGF-2TGF-βSDF-1G-CSFGM-CSF
Genes (13): SERPINE1 HGF IGF1 CCL5 CCL2 IL10 VEGFA MMP9 IL1RN CXCL5 FGF2 MIF HMGB1
